Paper: PMC8575025
Source: Rummagene, which extracts columns of genes from supplementary tables. Genes are given as human symbols even where the study used another organism, and not in the table's order.

Column: bbab207.nxml--Gene
Caption: genes (out of 100 genes) have been reported in previous ADHD-related studies (see Table **2**)  Reported genes found in top 100 SNPs sorted by saliency valueNCLSLC9A9EPHA5RIMS1CSMD1NRG3TENM4LIG4STXBP6MDGA2RBFOX1CDH13NEDD4LBMP2
Genes (14): NEDD4L SLC9A9 STXBP6 EPHA5 CDH13 MDGA2 TENM4 RBFOX1 CSMD1 BMP2 NRG3 LIG4 RIMS1 NUCLEOLIN

Column: supplementary_table_s1_bbab207.xlsx-Top100SNPs-gene
Caption: Network (protein interaction) (https://version11.string-db.org) analysis for top 100 SNPs out of 764 SNPs (see **Supplementary Table S1**)  Click here for additional data file
Genes (76): EPHA5 LYPD1 GAN DSC3 NEDD4L EPHA7 MYO1G ACAA2 ZBTB7C NOTCH2 PLD5 NXPE2 OPRK1 KCNC2 TFAP2D STXBP6 GRIK3 NAT2 ADAMDEC1 RBFOX1 BMP2 CTNNA3 MEP1A TRAPPC11 RIMS1 ZNF777 FSCB ACSL3 MTRR MYO5B NRG3 BCR TBC1D13 TG NUCLEOLIN TUSC1 SLC44A1 METTL8 DIAPH3 PRDM2 CLIC4 TBX3 PCSK6 CNTN5 EEPD1 FSIP2 MDGA2 GIMAP6 TSPAN11 TAFA4 NAV1 PAPOLA MAD2L1 LPAR1 COBLL1 GRIP1 FAM120A SULT6B1 WNK1 CYFIP1 IPO8 OTOR PLXNC1 LIG4 TLR4 SP140L FLRT2 CDH13 ZMYM4 CSMD1 SLC9A9 SLC13A5 FSTL5 ALG10 TENM4 EPHA6
